Paper: PMC6339395
Source: Rummagene, which extracts columns of genes from supplementary tables. Genes are given as human symbols even where the study used another organism, and not in the table's order.

Column: 13053_2019_104_MOESM2_ESM.docx-0-Gene
Caption: classified as P/LP were validated: 16 by Sanger Sequencing using specific primers (Additional file **2**)  Table S2: Validation designed primer sequences. (DOCX 32 kb)
Genes (9): XPC BRCA1 MUTYH TP53 BRCA2 BRIP1 APC ATM MSH2
